Gene lists read by software from the paper's tables and supplementary files (Rummagene). Names were converted to human gene symbols, whatever the organism studied; row order is not kept.

Genes (8): AQP2, CLDN19, DEFB1, HMGCS2, KCNJ1, NAT8, TMPRSS2, UMOD
Column: JO2021-6471169.nxml--Gene
Caption: analysis to construct a risk model for the prognostic evaluation of Wilms tumor patients. **Table 1**  The coefficients, p value, Z score, raw importance, and relative importance of these eight genesUMODTMPRSS2NAT8KCNJ1HMGCS2DEFB1CLDN19AQP2

Paper: PMC8371641
